Paper: PMC5021938 (part 2 of 2)
Gene lists read by software from the paper's tables and supplementary files (Rummagene). Names were converted to human gene symbols, whatever the organism studied; row order is not kept.

Column: srep32611-s1.xlsx-SI03_CHIPSEQ_Genelist-102_genes
Caption: Supplementary Tables 1-7
Genes (96): ABHD3, ACOT2, ADM2, AKIRIN1, ARSG, BOP1, C10orf143, C5orf34, CA3, CDC23, CDC45, CDCA8, CEP57L1, CETN3, CFAP97, CHRNA5, CITED4, CRELD2, CSRNP1, CYB5A, DDIT4, DHODH, DIMT1, E2F5, ERMARD, FANCD2, FUNDC1, GALM, GEMIN6, GLIPR2, GNAI3, H2AC21, H2BC15, H3C12, H4C4, HAPLN3, HAUS6, HES7, HEXB, HSD17B10, IFNA5, IL13RA2, JPT1, KATNAL2, LAMP3, LSS, MAGOHB, MCM2, MCM4, MCUB, METTL21A, MIX23, MRPL17, MTERF3, MTIF2, MXRA8, MYBL1, NIF3L1, NOP16, OR5F1, ORC1, PAIP2B, PCGF6, PGGT1B, PIH1D1, PLA1A, PNPO, POLA1, PSMC2, PSPH, SARM1, SDF2L1, SHMT2, SLC47A1, SLC7A5, SMAGP, SNX32, SPOUT1, STK17B, TIMM21, TMEM41B, TOE1, TONSL, TREX1, TXNRD1, TYMS, UNG, VGF, WDR76, ZFP69B, ZNF280C, ZNF485, ZNF529, ZNF551, ZNF789, ZP3

Column: srep32611-s1.xlsx-SI03_CHIPSEQ_Genelist-177_genes
Caption: Supplementary Tables 1-7
Genes (169): ACP1, ALG5, ALKBH2, ANKRD30B, API5, APRT, ATL3, ATP6V1A, BAG2, C1orf74, C4orf46, CAD, CALU, CAPN5, CASP3, CCDC138, CCDC18, CCNP, CD320, CDC6, CDK10, CDK5RAP3, CENPM, CHAC1, CLN6, CMC2, CNOT6L, COLEC12, COQ8B, CPSF2, CSTF2, CTNNAL1, DCPH1, DCUN1D5, DDIT3, DENND4A, DHRS11, DHRS13, DNAAF5, DR1, DYM, EFEMP1, EIF3J, ELSPBP1, EOGT, EPHX4, EPOP, ERCC6L, EXOSC8, FADS3, FAM135A, GGNBP2, GHR, GNG12, GPR183, GPX8, GTPBP4, HERPUD1, HSPA2, IFI44L, IFNAR1, IL17RB, IL6ST, INTS13, ITPRID2, ITPRIPL2, KAT2A, KIF15, KLK2, KLK3, LAT2, LIN52, LRP8, LYRM7, MAK, MEIOB, MEST, MRPS18B, MTARC1, MTTP, MYBBP1A, NAA38, NOL12, NOP2, NOP56, NPPC, NRBP2, NSMCE1, NTAN1, NUFIP1, NUS1, OR2L3, ORC6, OSGEP, OTUD6B, OXNAD1, PAXX, PDK1, PFKL, PI4K2A, PIBF1, PKN1, PLA2G4F, PNO1, POGLUT1, POLA2, POLD2, PPFIA3, PPP1R3E, PRPF19, PRPS2, PRR15L, PRRG4, PTMS, PUS1, PYCR1, RADX, RECQL, RFC2, RNF39, RPF2, RPP30, RRP9, SEPTIN3, SFXN2, SIRT5, SLAIN1, SLC15A2, SLC16A6, SLC18B1, SLC1A4, SLC25A10, SLC44A4, SMG8, SNUPN, STEAP1, STIL, TCOF1, TDRD9, THAP9, TIMM13, TLR3, TMED2, TMED6, TMEM171, TMEM267, TMEM88, TP53, TRIM26, TRIM35, TRIM59, TSPO, TUBE1, VARS2, VCL, WDR62, WDR74, WNT10B, XPO1, ZDHHC23, ZNF233, ZNF256, ZNF266, ZNF283, ZNF420, ZNF559, ZNF566, ZNF582, ZNF639

Column: srep32611-s1.xlsx-SI03_CHIPSEQ_Genelist-480_genes
Caption: Supplementary Tables 1-7
Genes (458): AADAT, ACADL, ACSL3, ADARB1, ADAT2, ADGRL1, ADPGK, ADRA2A, AGPAT5, AKAP1, AKAP12, ALDH1B1, ALDH1L2, ALDH3A2, ALG10, ALG6, AMIGO3, ANGPTL3, AR, ARHGAP5, ARK2N, ARL5B, ASAP1, ASIC1, ASNS, ASRGL1, ATAD2, ATF7IP2, ATP1A1, ATP1A3, ATP5MC1, AVPR1A, B3GALNT2, BCAT1, BEST1, BHLHA15, BLM, BMPR1B, BORA, C1orf21, C3orf80, CA13, CCDC15, CCDC90B, CCKBR, CD44, CD47, CD83, CDCA7, CDIN1, CEBPG, CENPN, CHAC2, CHAF1B, CHD1L, CHEK1, CHML, CHRNA2, CKB, CLGN, CLIP2, CNN3, CNTRL, COPS8, CRISPLD1, CROT, CSTF2T, CTDSPL2, CTH, CTSL, CUL5, CXCL13, CYP2C8, CYRIA, DAB1, DCAKD, DCXR, DDX18, DDX55, DEFB132, DERL3, DGKG, DHCR24, DHCR7, DHRS2, DHX35, DLG2, DLX2, DMC1, DNAJC1, DNMT1, DOCK8, DPYSL3, DSN1, DUSP10, EEF2K, EFNA5, ELK4, ELOVL5, ENDOG, EPHX2, ERG28, ERI1, ERVMER34-1, ESYT2, EXO1, EXOSC2, F3, FAM91A1, FAR1, FARSB, FBXO28, FDFT1, FIRRM, FKBP5, FOXRED2, FPGS, FTH1, FUCA2, FZD1, GCNT1, GDI2, GEMIN4, GINS2, GINS3, GJA1, GLRX3, GLYATL2, GNB4, GNLY, GOLM1, GPD2, GPI, GPR137B, GPR37, GPT2, GRAMD1C, GRIN3A, GRPEL2, GTF2A1, GTPBP3, HACD2, HDDC2, HDGFL3, HEG1, HELLS, HERC5, HHLA2, HIF1AN, HK2, HLX, HMGCR, HMGCS1, HNRNPAB, HNRNPD, HPDL, HSD17B7, HSD3B7, HTRA1, IFNGR1, IFT57, IGF1, IGF1R, IGFBP2, ILF3, INIP, INPP4B, IRGM, IRX3, ISOC2, JPH1, KBTBD8, KCNMA1, KCNQ5, KCTD6, KLF15, KLHL8, KRT19, LGI2, LMNB1, LPAR3, LPL, LRATD2, LRP12, LRRC40, LRRC59, LRRC8B, LRRCC1, MAFB, MAGEA1, MAGT1, MAOA, MAP2K6, MARS2, MARVELD2, MBOAT2, MCM3, MCMDC2, MCUR1, MECR, MEIOC, MELK, MEP1A, MFF, MID1IP1, MMAB, MOCOS, MRPL4, MRPL42, MRPS23, MRPS25, MRPS28, MSH6, MTHFD1, MTMR1, MTMR6, MYC, MYO10, MYO1A, NAALADL2, NCAPD3, NCAPG, NDC1, NEDD4L, NEIL3, NELFCD, NETO2, NFIB, NFIC, NIBAN1, NID1, NKX3-1, NLGN1, NLK, NOL8, NOLC1, NPHS2, NPR3, NR2F2, NT5DC3, NTAQ1, NUP93, NXPE3, OLA1, OSGIN2, OST4, OTUD1, OTULINL, PABIR1, PAQR5, PARM1, PC, PCMTD2, PCYOX1L, PDIA4, PDIA5, PDK3, PDK4, PDSS1, PER1, PEX3, PGC, PHF19, PHLDB2, PIGM, PIGV, PINX1, PLA2G3, PLEK2, PLEKHG1, PMEPA1, PMVK, PNP, PNPT1, POLR1B, POP1, POT1, POU6F1, PPARGC1B, PPAT, PPIA, PPIF, PPTC7, PREX2, PRIM1, PRIM2, PRKAR2B, PTCH1, PTGER4, PTK2B, PTP4A1, PTPRZ1, PUS7, PUS7L, PYCR2, RAB14, RAB29, RAD51, RAD54B, RARB, RASSF3, RBBP8, RCC1, RFC3, RFT1, RGS2, RGS4, RHBDD1, RHBDF2, RHOF, RHOU, RIOK1, RNGTT, RPA3, RPIA, RPL29, RPP40, RPSA2, RRBP1, RRP15, RSU1, RTN4IP1, RXYLT1, SCFD2, SCML1, SDHAF3, SEH1L, SEL1L, SELENOT, SESN3, SFR1, SKA1, SLC10A4, SLC17A5, SLC1A1, SLC1A3, SLC1A5, SLC23A2, SLC25A30, SLC25A33, SLC25A37, SLC26A3, SLC29A1, SLC29A2, SLC35B4, SLC35D4, SLC38A4, SLC39A10, SLC39A14, SLC3A2, SLC41A1, SLC44A5, SLC45A3, SLC4A4, SLC5A3, SLC68A1, SLC71A2, SLC7A11, SLCO2A1, SLF1, SLFN11, SMC1B, SMC6, SOD2, SORBS2, SPATA13, SPCS3, SPIC, SPOCK1, SQLE, SREBF2, SSR1, ST8SIA6, STC2, STEAP3, STK39, STYK1, SV2A, SYBU, SYT4, TAF1A, TAF4B, TBC1D32, TBC1D8, TENT5C, TERF2IP, TFB1M, THAP5, THBS1, TIMCC, TIMM44, TLL2, TM7SF3, TMEM14A, TMEM161A, TMEM181, TMEM209, TMEM243, TMEM39A, TMEM50B, TMEM52, TMX4, TNFSF4, TNPO1, TNS3, TOM1L1, TRAF5, TRIM47, TRIM8, TRIP13, TRPC3, TSACC, TSEN15, TSKU, TSLIG3B, TTC33, TTLL12, TTPA, TUB, TWSG1, TXNDC16, UBXN2B, UCHL5, UGT8, UQCC2, USP28, USP43, UTP23, UTP4, VDR, VIPR1, WSB2, WWC1, XKR6, XPR1, YAE1, YDJC, YTHDC2, ZBTB10, ZBTB16, ZFP36L1, ZFP36L2, ZMIZ1, ZNF165, ZNF257, ZNF268, ZNF451, ZNF501, ZNF527, ZNF589, ZNF592, ZNF667, ZNF678, ZNF724, ZNF729, ZNF778, ZNF829, ZNF883

Column: srep32611-s1.xlsx-SI03_CHIPSEQ_Genelist-58_genes
Caption: Supplementary Tables 1-7
Genes (55): A1CF, AGO1, AMOTL2, ANKRD42, BRWD1, CIMIP5, CLIP1, DNAI7, DOCK10, DZIP1, ELAPOR1, ELF3, ERBB2, EXPH5, FAM227A, FAM234B, GAS2, GDF15, GPCPD1, GSTA2, GSTT1, HLA-DQB1, IFT54, IZUMO2, JUN, KCTD13, LYPD3, MAB21L4, MARK4, MEAF6, MOV10, NBR1, NODAL, NUDT4B, PGM2L1, PGPEP1, RNF11, SAMD15, SERINC1, SLC10A7, SLC12A7, SLC30A4, SLC35D2, SMIM14, SNAP23, ST6GALNAC6, STAT3, STK26, TET1, THRB, TNKS2, TPRG1L, VRK3, ZBTB32, ZNF844

Column: srep32611-s1.xlsx-SI03_CHIPSEQ_Genelist-158_genes
Caption: Supplementary Tables 1-7
Genes (145): ACTL6B, ADAMTS1, AKAP9, ALB, ANKRD22, ANKRD29, ANKRD52, ARHGAP42, ARID3B, ATG14, BBS1, BHLHA9, BMX, CALML4, CCDC146, CD59, CDC37L1, CDKN1B, CEP89, CFAP144, CFAP43, CGN, CHD2, CLEC18B, CPEB2, CSRNP3, DMRT3, DMTN, DNAI4, DNALI1, DRC9, DSC2, DUSP18, DUSP8, DYNLT3, EGFL8, ERBB4, ERO1A, ERP27, FAM149B1, FAM219A, FAM219B, FBXO8, FRAT2, GABRQ, GCG, GDAP1, GIT2, GRB14, H2BC21, HLA-DMB, HLA-DRA, HMGCS2, HOXA13, HOXB3, ID1, IFNGR2, IFT80, IQGAP1, ITLN1, ITM2C, KCNE3, KDM5B, KIAA0513, KIAA0825, KRT33B, KRTAP5-6, LRP10, LRRC31, LXN, LZTFL1, MAPK13, MARCHF8, MFAP3, MIGA1, MLLT3, MOB3B, MROH2A, MTCL3, MTMR10, NAPEPLD, NIN, NIPA1, NPTN, NR4A2, OCIAD2, OCLN, OR2J2, ORAI3, OSCP1, OTX1, PBX2, PCDH11X, PCGF3, PLBD2, PRAC1, PRSS8, PSMB9, PTPN13, RAB19, RAB30, RAB40B, RAB9A, RBM11, RCBTB2, RHOBTB1, RHOD, RIT1, RLN2, RSPH1, SCAPER, SERTAD1, SERTAD3, SGTB, SHC2, SLC12A4, SLC17A4, SLC37A1, SLC49A4, SMCO3, SNAPC3, SNCA, SPINK1, SPTAN1, SYP, SYTL5, TCTN2, TEAD3, TESK2, TEX9, TLK2, TMED8, TMOD2, UBE4B, UBR1, UBXN11, UBXN6, WDR44, WDR91, WSB1, YPEL2, ZBTB47, ZG16B, ZNF217, ZSWIM4

Column: srep32611-s1.xlsx-SI03_CHIPSEQ_Genelist-527_genes
Caption: Supplementary Tables 1-7
Genes (504): A2M, ABCA1, ABL2, ABTB1, ACBD5, ACER2, ACP3, ADCY9, ADGRG6, AFF1, AGBL3, AGO2, AHI1, AK3, AK8, AKTIP, ALDH1A1, AMIGO2, ANKRD46, ANKRD50, ANO4, ANO6, ANTXR1, APP, APPL2, AREG, ARHGAP29, ARHGAP32, ARHGAP35, ARHGEF3, ARMH3, ARRDC3, ARSJ, ASXL3, ATOSA, ATOSB, ATP12A, ATP1A2, ATP1B1, ATP2B1, ATXN7L3B, BASP1, BCAS3, BCL9, BCO2, BICC1, BICD2, BLTP1, BMAL1, BMP2, BNIP3L, BPGM, BRINP3, BTG2, BTG3, BTRC, C12orf75, C1orf116, CA8, CADM2, CALCOCO1, CAPRIN2, CARMIL1, CARTPT, CASD1, CASZ1, CBLB, CBLN2, CCDC117, CCDC136, CCDC30, CCDC34, CCN1, CCNG1, CCNG2, CCSAP, CD24, CDADC1, CDC14C, CDH10, CDH12, CDH2, CDH7, CDS1, CELA3B, CELF3, CELF5, CEMIP2, CFAP251, CFAP263, CFAP300, CHRM2, CLDN1, CLK4, CLSTN3, CNEP1R1, CNNM2, CNTNAP5, COCH, COL5A2, COMMD1, CP, CPM, CPNE8, CRACD, CREBBP, CREBL2, CRTAP, CTDSP2, CTIF, CTNND2, CTTNBP2NL, CWF19L2, CXADR, CYP4F3, CYSTM1, DDIT4L, DENND11, DENND1B, DHRS3, DICER1, DIP2B, DLX5, DNAAF11, DNMT3A, DOK6, DPP4, DSP, DUSP16, DUSP6, EBF2, EDA2R, EDIL3, EDN1, EFCAB14, EFCAB6, EFNB2, ENTPD4, EPHA2, EPHA6, EPHA7, ERBIN, ESRP1, ETV1, EVC2, EXOC2, FAM174A, FAM47E, FBXL20, FBXO32, FHIP2A, FLRT3, FNDC3A, FNDC3B, FNIP1, FOXA1, FOXP1, FREM2, FRY, FSTL1, FTO, FURIN, GAB1, GABARAPL2, GABRA1, GABRA6, GABRB2, GAL3ST2, GALNT10, GALNT3, GAPVD1, GARRE1, GATA3, GATAD2B, GC, GCC2, GCNT4, GLG1, GLI3, GNS, GOLGA7, GPC4, GPR26, GPR63, GPR85, GPRC5A, GRIK2, GRM8, GSN, GSTA4, GSTCD, GTF2E2, GZMM, HABP2, HBP1, HCN1, HECTD2, HHATL, HIBADH, HIPK2, HOXA1, HSD17B11, HYCC2, IER5, IFT52, IFT81, IFT88, IGF2BP1, IGLL5, INO80D, INTU, IQCE, IQCK, IRAK1BP1, ITGA5, JAKMIP2, KAT2B, KCNJ3, KDM6B, KDM7A, KIDINS220, KIF13B, KIF16B, KIF3B, KIFC3, KMT2E, LAMA3, LAMB1, LATS2, LCOR, LCORL, LEF1, LGR4, LHX9, LIMA1, LIPH, LMLN, LMTK2, LRATD1, LRFN5, LRRC43, LRRC57, LRRIQ1, LRRN1, LRRTM1, LTBP1, LUZP2, MACIR, MAP3K1, MAP4K4, MAP7, MAT2B, MDGA1, ME2, MET, MFSD6L, MGAT4C, MICA, MICB, MINDY2, MKLN1, MKNK2, MME, MMP16, MOB1B, MOB3C, MRTFB, MTF2, MTMR9, MTSS1, MVB12B, MXRA7, MYL9, MYO1B, MYO6, MYOF, N4BP2L1, NAP1L3, NCAM2, NCK2, NCOA1, NCOA2, NCOA3, NECTIN3, NEK10, NEU1, NFKBIZ, NPNT, NR3C1, NTN4, NTNG1, NTS, ODAD4, ORAI2, P3H2, PABPC4L, PARP8, PATJ, PBX1, PBXIP1, PCDH10, PCDH11Y, PCED1B, PCMTD1, PCNX1, PCTP, PDE1A, PDE6A, PDE7B, PDLIM5, PHC3, PHIP, PHLDA3, PIK3CB, PLCL1, PLEKHF1, PLEKHH1, PLEKHM3, PLK2, PLXDC2, PNRC1, PON2, POU3F2, PPA2, PPFIA2, PPM1E, PPP1R12A, PPP1R3B, PPP2CB, PPP2R2A, PPP2R5A, PRKD1, PRKG2, PRSS23, PTCHD4, PTPN12, PTPN14, PTPRK, PTPRR, RAB27B, RAB8B, RABGAP1, RAI14, RALGAPA2, RALYL, RAMP1, RAP2C, RAPGEF2, RASSF9, RAVER2, RB1CC1, RBFOX2, RCAN3, REEP3, REG4, REV3L, RFTN1, RHPN2, RICTOR, RIMS1, RIPOR2, RLN1, RNF130, RNF19A, ROBO1, ROCK1, RORB, RPRM, RPS6KC1, RSPO3, RSPRY1, RUNDC3B, S100A10, SACK1B, SATB1, SATB2, SAXO1, SCG3, SDC2, SECISBP2L, SEMA3C, SEMA3D, SEMA6A, SEMA6D, SERAC1, SERINC5, SERPINB2, SERPINH1, SESN1, SGMS2, SH3RF1, SHOC2, SI, SIM2, SKI, SKIL, SLC16A4, SLC16A7, SLC22A23, SLC25A13, SLC26A11, SLC2A12, SLC30A1, SLC35D1, SLC40A1, SLC9A7, SLCO5A1, SLITRK3, SLITRK6, SMPD1, SNX16, SOAT1, SOS2, SPAG9, SPATA17, SPATA18, SPATA2, SPATA6, SPOCK2, SPOCK3, SPRING1, SPTLC3, ST3GAL1, ST7, ST8SIA1, STK38L, STOM, STXBP5L, SYTL2, TAL2, TANC1, TBC1D9, TCAIM, TCIM, TCP11L2, TDRD7, TEAD1, TET2, TET3, TJP2, TLE3, TMC1, TMC7, TMEM140, TMEM196, TMEM245, TMEM38B, TMEM45A, TMEM45B, TMEM47, TMEM67, TNFRSF21, TNFSF15, TNRC6A, TOX3, TP53INP1, TP53INP2, TP73, TRAF3IP2, TRHDE, TRIB1, TRIP10, TRPS1, TSC1, TSC22D2, TSLP, TSPAN3, TTBK2, TUFT1, TWIST1, UBL3, UGT2B10, UHMK1, UNC5C, USP25, USP32, USP47, USP53, USP54, UTRN, VAMP3, VIL1, VPS33A, WASHC4, WASL, WDFY1, WDFY3, WWP1, XRN1, YAP1, YIPF5, ZBBX, ZBED6, ZBTB20, ZC2HC1A, ZFAND5, ZMAT3, ZNF385A, ZNF396, ZNF532, ZNF608, ZNF680, ZNF827, ZPLD1

Column: srep32611-s1.xlsx-SI03_CHIPSEQ_Genelist-368_genes
Caption: Supplementary Tables 1-7
Genes (348): AADAT, ABHD3, ACSL3, ADARB1, ADAT2, ADGRL1, ADPGK, ADRA2A, AKAP1, AKAP12, ALDH1B1, ALDH1L2, ALG10, ALG6, ARHGAP5, ARL5B, ARSG, ASAP1, ASIC1, ASNS, ATAD2, ATF7IP2, ATP1A1, ATP1A3, ATP5MC1, AVPR1A, B3GALNT2, BCAT1, BHLHA15, BLM, BMPR1B, BOP1, BORA, C10orf143, C1orf21, C3orf80, CA3, CCDC90B, CD47, CD83, CDC23, CDCA8, CDIN1, CENPN, CEP57L1, CHAC2, CHAF1B, CHD1L, CHEK1, CKB, CLIP2, CNN3, CNTRL, COPS8, CRELD2, CROT, CSRNP1, CTDSPL2, CTH, CTSL, CXCL13, CYB5A, CYRIA, DAB1, DDIT4, DDX55, DEFB132, DERL3, DHRS2, DIMT1, DLG2, DLX2, DNMT1, DSN1, DUSP10, E2F5, EEF2K, EFNA5, ELK4, ELOVL5, ENDOG, EPHX2, ERG28, ERVMER34-1, EXO1, F3, FANCD2, FAR1, FARSB, FBXO28, FKBP5, FOXRED2, FTH1, FZD1, GCNT1, GEMIN4, GINS3, GJA1, GLIPR2, GLRX3, GLYATL2, GNAI3, GNLY, GOLM1, GPI, GPR37, GPT2, GTF2A1, H2AC21, HAPLN3, HDDC2, HDGFL3, HEG1, HELLS, HES7, HHLA2, HIF1AN, HLX, HMGCR, HNRNPAB, HNRNPD, HPDL, HSD17B10, HSD17B7, HSD3B7, HTRA1, IFNGR1, IGF1, IGF1R, INPP4B, IRX3, ISOC2, JPH1, KBTBD8, KCNMA1, KLF15, KLHL8, KRT19, LGI2, LPAR3, LRP12, LRRC8B, LRRCC1, MAFB, MAGT1, MAOA, MAP2K6, MBOAT2, MCMDC2, MCUB, MECR, MEIOC, MELK, MFF, MID1IP1, MMAB, MRPL42, MRPS23, MRPS25, MTARC1, MTHFD1, MXRA8, MYC, MYO10, MYO1A, NAALADL2, NEDD4L, NETO2, NFIB, NFIC, NIBAN1, NID1, NKX3-1, NLGN1, NLK, NOLC1, NOP16, NPHS2, NPR3, NR2F2, NT5DC3, NUP93, OLA1, ORC1, OSGIN2, OST4, OTULINL, PAIP2B, PAQR5, PARM1, PC, PCMTD2, PCYOX1L, PDIA4, PDIA5, PDK4, PDSS1, PER1, PGC, PHLDB2, PIGM, PIGV, PINX1, PLA1A, PLA2G3, PLEK2, PLEKHG1, PMVK, PNP, PNPO, POLR1B, POP1, PPARGC1B, PPIF, PPTC7, PREX2, PRIM1, PRIM2, PRKAR2B, PTCH1, PTGER4, PTK2B, PTP4A1, PTPRZ1, PUS7, RAD51, RARB, RASSF3, RBBP8, RCC1, RFC3, RFT1, RGS2, RGS4, RHBDF2, RHOF, RHOU, RNGTT, RPIA, RPL29, RPP40, RRP15, SCFD2, SDHAF3, SEH1L, SEL1L, SELENOT, SESN3, SFR1, SHMT2, SKA1, SLC17A5, SLC1A1, SLC23A2, SLC25A30, SLC25A37, SLC26A3, SLC29A1, SLC29A2, SLC35B4, SLC35D4, SLC38A4, SLC39A10, SLC39A14, SLC41A1, SLC45A3, SLC7A5, SLCO2A1, SLF1, SMAGP, SMC1B, SNX32, SOD2, SORBS2, SPATA13, SPCS3, SPIC, SPOCK1, SSR1, ST8SIA6, STEAP3, SV2A, SYBU, SYT4, TAF1A, TBC1D32, TBC1D8, TENT5C, TERF2IP, TFB1M, THAP5, THBS1, TIMM21, TLL2, TMEM14A, TMEM161A, TMEM181, TMEM209, TMEM243, TMEM39A, TMEM52, TMX4, TNFSF4, TNPO1, TNS3, TOE1, TREX1, TRIM47, TRIM8, TRIP13, TRPC3, TSEN15, TSKU, TTC33, TTLL12, TTPA, TUB, TWSG1, UBXN2B, UCHL5, UGT8, UQCC2, USP43, VDR, VGF, VIPR1, WSB2, XKR6, XPR1, YAE1, YTHDC2, ZBTB10, ZBTB16, ZFP36L1, ZFP36L2, ZMIZ1, ZNF165, ZNF268, ZNF280C, ZNF485, ZNF529, ZNF589, ZNF592, ZNF678, ZNF724, ZNF729, ZNF778, ZNF789

Column: srep32611-s1.xlsx-SI03_CHIPSEQ_Genelist-360_genes
Caption: Supplementary Tables 1-7
Genes (347): A1CF, ABCA1, ABL2, ABTB1, ACER2, ACP3, AFF1, AGO2, AKTIP, ALDH1A1, ANKRD50, ANO4, ANO6, APP, APPL2, ARHGAP32, ARHGAP35, ARHGEF3, ARRDC3, ARSJ, ASXL3, ATOSA, ATP12A, ATP1A2, BCAS3, BCL9, BCO2, BICC1, BICD2, BMAL1, BMP2, BNIP3L, BRINP3, BTRC, C12orf75, C1orf116, CA8, CADM2, CALCOCO1, CARMIL1, CARTPT, CASD1, CASZ1, CBLN2, CCDC117, CCDC136, CCDC34, CCNG1, CCNG2, CCSAP, CDADC1, CDC14C, CDH2, CDH7, CELA3B, CELF3, CEMIP2, CFAP300, CHRM2, CIMIP5, CLDN1, CLSTN3, CNNM2, CNTNAP5, COL5A2, CP, CPM, CPNE8, CRACD, CREBBP, CREBL2, CTDSP2, CTIF, CTNND2, CTTNBP2NL, CWF19L2, CXADR, DDIT4L, DENND11, DENND1B, DICER1, DIP2B, DLX5, DNMT3A, DOCK10, DPP4, DSP, DUSP16, DUSP6, EBF2, EDA2R, EDIL3, EDN1, EFCAB14, EFCAB6, ELAPOR1, ELF3, ENTPD4, EPHA2, EPHA6, EPHA7, ERBB2, ERBIN, ETV1, EXOC2, EXPH5, FAM174A, FAM47E, FBXO32, FHIP2A, FLRT3, FNDC3B, FNIP1, FOXA1, FOXP1, FSTL1, GAB1, GABARAPL2, GAL3ST2, GALNT10, GAS2, GATA3, GATAD2B, GCNT4, GLG1, GLI3, GNS, GPC4, GPCPD1, GPR26, GPR63, GPR85, GPRC5A, GRIK2, GRM8, GSN, GSTA2, GSTA4, GSTT1, GTF2E2, GZMM, HABP2, HECTD2, HHATL, IER5, IFT52, IFT54, IFT81, IGF2BP1, IGLL5, INO80D, INTU, IQCE, IRAK1BP1, ITGA5, IZUMO2, JAKMIP2, JUN, KCNJ3, KDM7A, KIF13B, KIF16B, KIF3B, KIFC3, LAMA3, LCOR, LCORL, LEF1, LGR4, LHX9, LIMA1, LIPH, LMTK2, LRATD1, LRFN5, LRRC43, LRRTM1, LTBP1, LUZP2, LYPD3, MAB21L4, MACIR, MAP7, MARK4, MAT2B, MDGA1, MET, MGAT4C, MICA, MICB, MKLN1, MME, MMP16, MOB1B, MRTFB, MTSS1, MXRA7, MYL9, MYO1B, MYO6, MYOF, NCK2, NCOA2, NCOA3, NECTIN3, NEK10, NEU1, NPNT, NR3C1, NTN4, NTNG1, NTS, ORAI2, P3H2, PABPC4L, PARP8, PATJ, PBX1, PBXIP1, PCDH10, PCED1B, PCMTD1, PCTP, PDE1A, PDE6A, PDE7B, PDLIM5, PHC3, PIK3CB, PLEKHF1, PLEKHH1, PLXDC2, PNRC1, POU3F2, PPFIA2, PPP1R12A, PPP1R3B, PPP2R2A, PPP2R5A, PRSS23, PTPN14, PTPRK, PTPRR, RAI14, RALGAPA2, RALYL, RAMP1, RAPGEF2, RASSF9, RAVER2, RB1CC1, RBFOX2, RCAN3, REEP3, RHPN2, RICTOR, RIMS1, RIPOR2, RNF130, RNF19A, ROBO1, RORB, RPS6KC1, RSPRY1, RUNDC3B, S100A10, SACK1B, SATB1, SATB2, SAXO1, SDC2, SECISBP2L, SEMA3C, SEMA3D, SEMA6A, SEMA6D, SERINC5, SERPINH1, SESN1, SH3RF1, SI, SIM2, SKI, SLC12A7, SLC16A7, SLC22A23, SLC30A1, SLC35D2, SLCO5A1, SLITRK6, SMPD1, SNX16, SOAT1, SPAG9, SPATA18, SPATA6, SPOCK2, SPRING1, SPTLC3, ST3GAL1, ST6GALNAC6, ST8SIA1, STAT3, STK38L, STOM, SYTL2, TANC1, TCAIM, TCIM, TEAD1, TET1, TET2, TJP2, TLE3, TMC1, TMC7, TMEM140, TMEM38B, TMEM45A, TMEM67, TP53INP1, TP73, TPRG1L, TRAF3IP2, TRIB1, TRPS1, TSC22D2, TUFT1, TWIST1, UGT2B10, UHMK1, UNC5C, USP25, USP47, USP54, UTRN, VAMP3, WDFY3, WWP1, YIPF5, ZBBX, ZBTB20, ZC2HC1A, ZNF385A, ZNF532, ZNF608, ZNF827

Column: srep32611-s1.xlsx-SI03_CHIPSEQ_Genelist-33_genes
Caption: Supplementary Tables 1-7
Genes (31): AKAP1, ALDH1B1, ALG10, ARL5B, CD47, CHAC2, CHD1L, CNTRL, EEF2K, FOXRED2, FTH1, GLRX3, HACD2, IGF1, JPH1, LRATD2, NIBAN1, PIGV, PPIF, PRIM2, PTGER4, RGS4, RHOU, SESN3, SLC25A37, STC2, STYK1, THBS1, TNS3, XKR6, ZNF678

Column: srep32611-s1.xlsx-SI03_CHIPSEQ_Genelist-50_genes
Caption: Supplementary Tables 1-7
Genes (49): ABTB1, AK3, AREG, ARSJ, ATP12A, BLTP1, BNIP3L, BRINP3, CBLN2, CPM, CRACD, CWF19L2, DDIT4L, DICER1, EDA2R, EPHA6, EPHA7, ETV1, GAL3ST2, GTF2E2, IER5, LRRN1, LUZP2, MKLN1, MMP16, NCOA3, NEK10, NR3C1, PATJ, PBX1, PTPRK, RAI14, RAMP1, RBM11, RFTN1, ROBO1, RORB, SATB1, SATB2, SLC16A7, SLITRK6, SPRING1, SYTL2, TMEM38B, TRPS1, TUFT1, WASHC4, WDFY3, ZBBX
